Paper: PMC12592468
Gene lists read by software from the paper's tables and supplementary files (Rummagene). Names were converted to human gene symbols, whatever the organism studied; row order is not kept.

Column: 41408_2025_1385_MOESM1_ESM.pdf-0-CD19
Genes (27): CD274, CD58, CD70, CD79A, CD79B, CD83, CDKN2A, CHD2, CHD8, CHEK2, CIITA, CLGN, CNKSR2, COL6A3, CSF2RB, CTSS, CXCR4, DAZAP1, DDX11, DDX3X, DGKB, DIRAS3, DLC1, DMD, DTX1, DUSP2, DUSP22

Column: 41408_2025_1385_MOESM1_ESM.pdf-1-EBF1
Genes (34): EEF1A1, ENPP3, ENTPD4, ERBB4, ETS1, FANCE, FAS, FAT1, FAT2, FAT4, FBXW7, FOXC1, FOXO1, FYN, GNA13, GNAI2, GNE, GPS2, GRB2, GRHPR, GRM7, H1-2, H1-3, H1-4, H1-5, H2AC17, H2AC6, H2BC12, H2BC21, H3C2, HAVCR2, HEATR3, HNRNPD, HVCN1

Column: 41408_2025_1385_MOESM1_ESM.pdf-3-SYNE1
Genes (34): ASXL1, ASXL2, BCOR, BCORL1, BRAF, BRCC3, CDC50A, TAF1, TBL1XR1, TCL1A, TCTN2, TLR2, TMSB4X, TNFAIP3, TNFRSF14, TNIP1, TOX, TP63, TRAF3, TSC2, TUT4, UBE2A, UBR5, USP6, VAV1, WDFY3, XPO1, YY1, ZBTB11, ZC3H12A, ZEB2, ZFP36L1, ZNF217, ZNF292

Column: 41408_2025_1385_MOESM1_ESM.pdf-4-PTPN11
Genes (12): RAD21, RUNX1, SETBP1, SETD2, SF3B1, SMC1A, SMC3, SRSF2, STAG2, SUZ12, TET2, TP53

Column: 41408_2025_1385_MOESM1_ESM.pdf-5-Gene
Genes (7): ABL1, ADD2, ADGRV1, AOC2, ARID1A, ARID1B, ASXL1

Column: 41408_2025_1385_MOESM1_ESM.pdf-8-ASXL1
Genes (8): ASXL1, ASXL2, ATM, ATR, BCL2, BCL6, BCOR, BCORL1

Column: 41408_2025_1385_MOESM1_ESM.pdf-9-BCORL1
Genes (13): BCORL1, BIRC3, BRCC3, CALR, CARD11, CBL, CD58, CEBPA, CHD2, CHEK2, CIITA, CLGN, COL6A3

Column: 41408_2025_1385_MOESM1_ESM.pdf-10-CREBBP
Genes (8): CREBBP, CSF2RB, DAZAP1, DDX11, DGKB, DLC1, DMD, DNMT3A

Column: 41408_2025_1385_MOESM1_ESM.pdf-21-DNMT3A
Genes (8): DNMT3A, DUSP22, ENTPD4, EP300, ERBB4, ETS1, ETV6, EZH2

Column: 41408_2025_1385_MOESM1_ESM.pdf-22-FANCE
Genes (7): FAS, FAT1, FAT2, FAT4, FLT3, FOXO1, GNB1

Column: 41408_2025_1385_MOESM1_ESM.pdf-23-GNB1
Genes (14): GNB1, GRM7, HNRNPD, ID3, IDH2, IGLL5, IKZF1, IRF2BP2, ITPKB, JAK2, KDM6A, KIT, KLHL14, KLHL21

Column: 41408_2025_1385_MOESM1_ESM.pdf-24-KLHL9
Genes (14): KMT2C, KMT2D, KRAS, LRP1B, MATN2, NBPF14, NCOR1, NF1, NLRP8, NOL9, NOTCH2, NRAS, NTRK1, OR2M3

Column: 41408_2025_1385_MOESM1_ESM.pdf-26-PPM1D
Genes (8): PPM1D, PPP4R3A, PRKCB, PRPF8, PRUNE2, PTEN, PTPN11, PTPRD

Column: 41408_2025_1385_MOESM1_ESM.pdf-27-PTPRD
Genes (11): RAD21, RB1, RCOR1, ROS1, RP1L1, RPS15, RUNX1, SEL1L3, SETD1B, SETDB1, SF3B1

Column: 41408_2025_1385_MOESM1_ESM.pdf-29-SRSF2
Genes (6): SRSF2, STAT3, STAT6, SYNE1, TAF1, TET2

Column: 41408_2025_1385_MOESM1_ESM.pdf-36-TUT4
Genes (8): UBR5, USP6, WT1, YY1, ZBTB11, ZC3H12A, ZNF217, ZNF292
